Paper: PMC9531836
Gene lists read by software from the paper's tables and supplementary files (Rummagene). Names were converted to human gene symbols, whatever the organism studied; row order is not kept.

Column: pone.0274629.s004.docx-0-Gene
Caption: DPF3 and TMEM67 have revealed an association with lung related traits and lung cancer (**S1 Table**)  Hub genes GWAS association.Genetic association of hub genes with the lung related traits and lung cancer from Phenoscanner database.(DOCX)  Click here for additional data file
Genes (5): ASB4, DPF3, IRAK2, MECOM, TMEM67
